Paper: PMC9395407
Gene lists read by software from the paper's tables and supplementary files (Rummagene). Names were converted to human gene symbols, whatever the organism studied; row order is not kept.

Column: 41598_2022_Article_18571.nxml--The_genes_reported_in_this_location
Caption: regions of Iran that are close to the boarder of Afghanistan31. After quality control, **4**  The list of CNVs overlapped between Afghan and Iranian sheep breeds and the genes and their functions reported in these locationsSLITRK3MBD5 and EPC2COL23A1EXOC1LHOPXBACH2RUBCNLSLITRK6HS6ST3DUSP10FOXC2LRFN4TENM4PHYHIPLKCNMA1
Genes (14): RUBCNL, FOXC2, HS6ST3, SLITRK3, TENM4, LRFN4, DUSP10, HOPX, KCNMA1, PHYHIPL, EXOC1L, COL23A1, SLITRK6, BACH2
